Paper: PMC4353720
Source: Rummagene, which extracts columns of genes from supplementary tables. Genes are given as human symbols even where the study used another organism, and not in the table's order.

Column: pone.0121441.s006.xls-Sheet1-Supplemental_Table_S3_Laukkanen_et_al
Caption: a microarray analysis of control plasmid and SOD3 transgene transfected 8505c cells (S2 and **S3**)  SOD3—derived upregulation of genes analyzed by microarray.(XLS)  Click here for additional data file
Genes (62): IL13RA2, NOLC1, DDX21, GFRA1, BRIX1, SNAPC1, PUM3, SOD3, SRM, TSR1, CTPS1, HMOX1, CCN1, STAMBPL1, INPP4B, ANKS1B, BYSL, GPATCH4, CD33, RRP12, PDSS1, PAK1IP1, PLAC8, RGS4, TFB2M, CHORDC1, TNFRSF21, DKK1, SNAI2, EEF1A2, CCND2, UNG, NMU, C1QBP, INF2, ENC1, GSTM1, CGB5, CGB1, RRP15, PLK2, FJX1, ANAPC1, LYAR, AOX1, GSTM2, PTPRB, BGN, ADAP2, ID1, SERPINB7, ABCE1, THBS1, WWTR1, ID3, PNO1, RRS1, EPHB1, CCDC86, SLC5A6, ARHGDIB, POP1

Column: pone.0121441.s005.xls-Sheet1-Supplemental_Table_S2_Laukkanen_et_al
Caption: by performing a microarray analysis of control plasmid and SOD3 transgene transfected 8505c cells (**S2**)  SOD3—derived down-regulation of genes analyzed by microarray.(XLS)  Click here for additional data file
Genes (139): ABTB1, PFKFB4, PLPP3, KIF12, NUAK2, ZNF467, ABCA1, ACSL5, PLD1, VCAM1, JUP, GCHFR, CXCL16, ZNF160, KLHL24, HSPA5, ATP9A, WNT7A, ASS1, TSPAN18, RGL1, RETREG1, SCNN1A, LDAF1, ENO3, COL18A1, ANG, IMPA2, FXYD2, GOLT1A, IL1B, MPZL2, LYPD3, CACNA2D4, DENND2A, MYOM3, ESPNL, MTSS1, CDK19, RASSF4, GPRC5C, RNASE4, SPP1, TMPRSS15, GBP2, AKR1C3, ELF3, VEGFA, GABARAPL1, CTHRC1, GLIPR2, RPS29, KCNJ16, LIPG, EPCAM, RRAD, SLCO2B1, PDGFRL, SLC16A6, EFNA1, KCNK6, SMIM14, CTSW, PADI3, SAA1, TM7SF2, MAP3K8, KLF9, ABCC3, ARHGEF16, GJB2, SOD2, ISG20, CD69, KRT7, MSLN, NDRG1, AHNAK2, MTURN, RASAL1, PLAAT3, GDF15, ERBB3, EBI3, RHBDF2, HMGCS1, SGPP2, YPEL3, STAT2, BNIP3L, PLAT, SCD, OPLAH, VANGL2, ZBED2, PAOX, MFGE8, ALPK2, SEZ6L2, DLK2, MAP7, CSF2, EFHD1, CCNG2, FCGBP, CCNA1, LTB, SLC7A7, HGD, F2RL1, ADIRF, RIPK4, RUFY3, PAPLN, FBXO32, IFI27, MAL, IFNAR2, RASSF2, IRAK2, SAA4, BIRC3, CTSV, IFNGR2, DDIT4, DHRS3, UBE2L6, TNFAIP6, CAPN5, TOX2, PCDH20, FOXO1, NOX5, HAS3, DRC10, LCN2, HOGA1, TXNIP, STAT1
